Paper: PMC6582313
Source: Rummagene, which extracts columns of genes from supplementary tables. Genes are given as human symbols even where the study used another organism, and not in the table's order.

Column: fonc-09-00459.nxml--Gene
Caption: across the five databases, 40 potential target genes of hsa-miR199a-3p were identified (listed in **Table 1**)  List of predicted 40 potential target genes of miR199a-3pKDM5AKDM3AMAP3K4COPS2ERBB4ZBTB18CYLDIL17RDPTPRJFAT1PHF6PTPRCLOXCSNK1A1ABI2NEDD4IKZF1NF1TRIM13LATS1RCHY1NKX3-1DNMT3ACTDSPLATMSYNPO2KDM6ACBLDUSP5PHLPP2PRKCBCITED2FOXA2RUNX1RARBSTAT1PRKCERB1RECKYAP1
Genes (40): ABI2 ATM CBL CITED2 COPS2 CSNK1A1 CTDSPL CYLD DNMT3A DUSP5 ERBB4 FAT1 FOXA2 IKZF1 IL17RD KDM3A KDM5A KDM6A LATS1 LOX MAP3K4 NEDD4 NF1 NKX3-1 PHF6 PHLPP2 PRKCB PRKCE PTPRC PTPRJ RARB RB1 RCHY1 RECK RUNX1 STAT1 SYNPO2 TRIM13 YAP1 ZBTB18
